Paper: PMC2441782
Source: Rummagene, which extracts columns of genes from supplementary tables. Genes are given as human symbols even where the study used another organism, and not in the table's order.

Column: gkn232_nar-00463-x-2008-File009.xls-Table_S1-Unnamed_4
Caption: [Supplementary Data]
Genes (837): ABCA12 ABCA13 ABRA ACBD5 ACER2 ACKR2 ACKR3 ACTA2 ACTBL2 ACTL7B ACTN1 ADAM30 ADAMTS20 ADAMTSL1 ADCY9 ADGRB2 ADGRB3 ADORA2B ADRA1D ADRB1 ADRB2 AEN AFF3 AGAP1 AHSP AIG1 AJAP1 AKAP6 AKR1B10 ALCAM ALDH1A1 ALDH3A1 ALK ALLC ALOX5 AMIGO2 AMOTL1 ANK3 ANKH ANKRD10 ANKRD17 ANKRD2 ANKRD33B ANKRD7 ANKUB1 ANXA2 AP1S3 API5 APLNR APOBEC3H APPL2 AREG ARHGAP15 ARHGAP25 ARHGAP30 ARID5B ARL17A ARRDC3 ARSJ ASAP1 ASB1 ASCC3 ASPA ATG4A ATP1B1 ATP6V0A4 ATXN3 AUTS2 AVPR1A AXL BAIAP2L1 BAX BBC3 BBS12 BCAS2 BCL11B BHLHE40 BICD1 BLOC1S2 BMP2 BMP7 BMP8A BMPER BNC2 BORCS5 BPGM BTBD10 BTG1 BTG2 BTG3 BTG4 C11orf24 C12orf42 C1GALT1 C1QBP C1QL2 C1orf141 C2CD3 C4orf33 C7orf25 CACNA1C CALD1 CALR CAMK2G CAPN2 CASKIN1 CASZ1 CAVIN2 CBLN1 CCBE1 CCDC121 CCDC170 CCDC185 CCDC30 CCDC60 CCL28 CCM2 CCN6 CCND1 CCND2 CCNG2 CCNK CCP110 CCR7 CD109 CD180 CD200 CD36 CD83 CD86 CD96 CDC14A CDC42EP3 CDC50A CDH11 CDH13 CDH17 CDH18 CDH8 CDKN1A CELA3A CELF2 CENPE CEP112 CEP170 CEP83 CEP85L CFAP144 CFAP20DC CHAC2 CHD2 CHD9 CHL1 CHMP3 CHST9 CIMAP3 CITED2 CKM CLDN1 CLEC18B CLIC6 CLRN3 CMTM7 CNOT11 COA6 COA7 COBL COBLL1 COL1A1 COL6A3 COX4I2 CPA2 CPEB2 CPEB4 CPN2 CSF1R CSF2 CSMD1 CTBP2 CTXN3 CXCR4 CYP26A1 CYP26B1 CYP2C9 CYP3A4 CYP3A7 CYP4F2 CYP4F3 CYP51A1 CYRIA CYTH1 DAB1 DAPK1 DBNDD1 DBX1 DCP1B DCP2 DCSTAMP DCT DCUN1D3 DDB2 DDHD1 DDIT4 DENND2D DERL3 DGKE DHRS2 DHRS3 DHRS7 DIO2 DKK1 DKK2 DLGAP2 DLL1 DMAP1 DMTN DNAH5 DNAJB2 DNM3 DPH6 DPYSL2 DRD2 DSE DTWD1 DYNLT1 DYRK3 E2F7 EDA2R EDDM3A EDN2 EEF2KMT EFNA5 EHF ELAVL2 EMC2 ENC1 ENOPH1 ENPP7 EPAS1 EPHA2 EPHA3 EPHA4 EPHA5 EPHB2 EPSTI1 ERCC4 ETNPPL ETV3 EVC EVX2 EXOC2 EYA2 F2R FABP5 FADS2 FAH FAM135B FAM13C FAM170A FAM180B FAM20A FAM20B FAM3A FAM91A1 FASTKD3 FAT1 FAT2 FAT3 FBLN1 FBXO22 FCAMR FCHO2 FDXR FGF2 FGFR2 FHL2 FIGN FITM2 FKBP1C FNDC1 FOSL2 FOXB1 FOXF1 FOXL1 FOXN3 FOXP1 FRMD6 FRMPD2 FRS3 FRY FRYL FSIP1 FST FTHL17 FZD1 FZD8 GADD45A GALC GALNT17 GALNT5 GARIN2 GARIN4 GASK1B GCNT2 GCNT3 GCOM1 GDNF GLI3 GMNN GMPR GNAI1 GNAI3 GNPDA1 GNRH1 GOLGA6L2 GOLGB1 GOLIM4 GPC3 GPC6 GPR12 GPR26 GPR87 GRHL3 GRIA1 GRID2 GRIK2 GSG1 GSTZ1 GUCA1C HAAO HACD2 HAO2 HCRTR2 HDAC9 HES2 HGF HHAT HHLA1 HNRNPLL HNRNPUL1 HP1BP3 HPSE2 HROB HS6ST2 HSPA4 HSPA4L HSPB3 HTRA1 HYDIN ICA1 ICE1 ICOS ID2 ID3 IER5 IFNG IFT74 IGFBP5 IGFBP7 IGFL2 IL19 IL1B IL21R IL7 IL9R INCENP INIP INPP5B INSIG2 INTS6L IP6K2 IRAG2 IRF2BP2 IRX1 ISM1 ITFG1 ITGA6 ITM2A ITPRID1 IZUMO1R JAG1 JCAD JPH1 KALRN KBTBD12 KCNC2 KCNH5 KCNH8 KCNJ8 KCNK1 KCNK18 KCNK9 KCNMA1 KCNN3 KCNN4 KCNQ3 KCTD16 KDM4A KDM5C KHDRBS3 KIF2A KITLG KLF3 KLF5 KPNA1 KRT80 KRTAP19-1 KYNU LALBA LAMA1 LAMA2 LAMP1 LAPTM5 LBX1 LCA5 LGALS7 LIFR LINGO2 LIPG LOXHD1 LRATD1 LRATD2 LRCH1 LRIG3 LRP12 LRRC18 LRRC7 LRRIQ3 LSMEM1 LTBP1 LUC7L2 LZTS1 MAD1L1 MAMDC2 MANBA MAP2K6 MAP3K1 MAP3K12 MAP3K20 MAP4K4 MAP6D1 MAPK10 MAPK4 MAPK9 MBL2 MBTPS1 MDM2 MDM4 ME3 MECOM METAP1 MEX3B MGAT3 MGAT5 MICA MICAL2 MLKL MMP2 MN1 MOB3C MOCS2 MPP7 MPPED2 MRGPRE MROH2B MRPL27 MRPS23 MRPS28 MSGN1 MTA2 MTAP MTERF1 MTHFD1L MTNR1B MUC19 MYC MYH13 MYL12B MYO16 MYO3B NAB2 NANOS1 NAPG NBN NCOA1 NDST4 NDUFB9 NDUFS6 NECTIN1 NEGR1 NEUROD6 NF2 NGF NHLRC1 NHS NID1 NIM1K NIPAL3 NLGN1 NNMT NOD1 NOM1 NOS1AP NOTCH1 NPFFR2 NPL NR3C1 NRP1 NRP2 NSF NSG2 NT5DC4 NTN1 NTPCR NTRK2 NTSR2 NUAK1 NUAK2 NUCKS1 NUPR1 NUPR2 NXNL1 NYNRIN OCIAD1 OGFOD2 OSBPL3 OSBPL9 OSR1 OTOP1 P2RY6 P3H2 PABIR1 PABPC1L2A PABPC1L2B PALMD PANK2 PAPOLA PARD3B PARD6B PAX5 PAX9 PCARE PCDH7 PCNA PCNX1 PCNX2 PCP4 PCSK2 PCSK9 PDGFC PDLIM3 PDP1 PER2 PEX5L PGRMC2 PHF14 PHYHIPL PIK3R3 PIP5K1B PIWIL4 PJA2 PLAAT1 PLAAT4 PLAC8 PLB1 PLD5 PLEK PLK2 PLK3 PLPP1 PLPP4 PLPPR1 PLXNA2 PLXNB1 PNMA8A POLH POLR1F PON3 POPDC2 POSTN PPFIBP1 PPM1D PPP1R2C PPP1R3C PPP4R3A PRB2 PRDM1 PRELID1 PRELID2 PRELID3B PRIM2 PRKCE PRPF40A PRSS12 PSAPL1 PSAT1 PSD3 PSEN2 PSG5 PSG8 PSMB1 PSMD3 PSTPIP2 PTGFRN PTP4A1 PTPN11 PTPN14 PTPRM PTPRU PXDC1 PYHIN1 QKI RAB22A RAB3A RAB3GAP2 RAD51C RANBP3L RAP2B RAPGEF2 RASL11B RBFOX3 RBM12B RBM43 RBMS1 RCC2 REEP4 REV3L RFX7 RGMA RGS16 RGS6 RHEB RHOC RNASE7 RNF133 RNF152 RNF182 RNF185 RNF216 RORA RPS17 RPS19 RPS27L RPS4X RRAD RRM2B RTN4 RUNX1 RUNX3 RYBP RYR3 S100A10 S100A2 SACK1C SARS1 SBSPON SCAF11 SCAMP1 SCGB1A1 SCN2A SDC4 SDCCAG8 SEC16B SELENOH SELENON SEMA3A SEMA3C SEMA3E SEMA6A SERTAD2 SFMBT2 SFSWAP SGIP1 SGPP1 SH2D4B SHISA3 SIGLECL1 SKA3 SLC10A2 SLC10A7 SLC12A4 SLC12A7 SLC15A1 SLC2A1 SLC2A12 SLC2A13 SLC30A1 SLC38A11 SLC38A6 SLC39A14 SLC44A3 SLC6A11 SLFNL1 SMAD5 SMARCA1 SNTB1 SNX16 SNX19 SNX5 SNX7 SOD3 SOFU1 SORCS3 SOWAHB SOX1 SPACA7 SPATA18 SPMIP3 SPMIP9 SPR SPTAN1 SPTSSA SRGAP1 SRGAP2B SRGAP2C SRP14 SRRD SRSF3 SRSF5 SSR1 ST3GAL5 ST6GAL2 ST6GALNAC5 STARD4 STEAP3 SUGCT SUMO4 SUSD6 SYCP2L SYNE1 SYT16 SYT8 TAB2 TAC3 TANC2 TASOR TBCCD1 TBK1 TBPL2 TBX18 TBX2 TCERG1L TCF12 TCHH TCP11L1 TEAD1 TEPSIN TES TET2 TGFA TGFBI TGS1 THBS2 THNSL1 THNSL2 THOC3 THRB THSD4 THSD7B TIGAR TIMM21 TLE1 TLK1 TLL1 TLR3 TM7SF3 TMED5 TMEFF2 TMEM132C TMEM182 TMEM183A TMEM45B TMEM64 TMPRSS11F TNFRSF10B TNFSF10 TNR TOB1 TP53INP1 TPK1 TPO TPRG1 TRAM2 TRIAP1 TRIM22 TRIM29 TRIM36 TRIM42 TRIM55 TRIM66 TRIP10 TRPV4 TSN TSPAN11 TSPAN12 TSPAN14 TSPEAR TTC12 TTC39C TUBB6 UBE2E3 UBE2G2 UGT2B7 UNC5D UPP2 USP15 VOPP1 VPS41 VWC2 VWCE WDFY4 WDR43 WNT7A WT1 WWC1 XPR1 XYLT1 YBX3 YTHDC2 ZC3H12D ZC3H4 ZC3H7A ZCCHC2 ZFAND5 ZFHX3 ZFP64 ZMAT3 ZMAT4 ZMIZ2 ZNF219 ZNF236 ZNF337 ZNF397 ZNF516 ZNF518B ZNF608 ZPLD1

Column: gkn232_nar-00463-x-2008-File009.xls-Table_S1-Unnamed_5
Caption: [Supplementary Data]
Genes (786): ABCA12 ABCA13 ABRA ACBD5 ACER2 ACKR3 ACTA2 ACTL7B ACTN1 ADAM30 ADAMTS20 ADAMTSL1 ADCY9 ADGRB2 ADGRB3 ADORA2B ADRA1D ADRB1 ADRB2 AEN AFF3 AGAP1 AHSP AIG1 AJAP1 AKAP6 AKR1B10 ALCAM ALDH1A1 ALDH3A1 ALK ALLC ALOX5 AMIGO2 AMOTL1 ANK3 ANKH ANKRD10 ANKRD17 ANKRD2 ANKRD7 AP1S3 API5 APLNR ARHGAP15 ARHGAP25 ARHGAP30 ARID5B ARL17A ARRDC3 ARSJ ASAP1 ASB1 ASCC3 ASPA ATG4A ATP1B1 ATP6V0A4 ATXN3 AUTS2 AVPR1A AXL BAIAP2L1 BAX BBC3 BBS12 BCAS2 BCL11B BHLHE40 BICD1 BLOC1S2 BMP2 BMP7 BMP8A BMPER BNC2 BORCS5 BPGM BTBD10 BTG1 BTG2 BTG3 BTG4 C11orf24 C12orf42 C1GALT1 C1QBP C1QL2 C1orf141 C4B C4orf33 C7orf25 CACNA1C CALD1 CALR CAMK2G CAPN2 CASKIN1 CASZ1 CAVIN2 CBLN1 CCBE1 CCDC121 CCDC170 CCDC185 CCDC60 CCL28 CCM2 CCN6 CCND1 CCND2 CCNG2 CCNK CCR7 CD109 CD180 CD200 CD36 CD83 CD86 CD96 CDC14A CDC42EP3 CDC50A CDH11 CDH13 CDH17 CDH18 CDH8 CDKN1A CELF2 CENPE CEP112 CEP170 CEP83 CEP85L CHAC2 CHD2 CHD9 CHL1 CHN2 CHST9 CIMAP3 CITED2 CKM CLDN1 CLDN23 CLIC6 CLRN3 CMTM7 CNOT11 COA6 COA7 COBL COBLL1 COL1A1 COL6A3 COX4I2 CPA2 CPEB2 CPEB4 CPN2 CSF1R CSF2 CSMD1 CTBP2 CTXN3 CXCR4 CYP26A1 CYP26B1 CYP2C9 CYP3A4 CYP3A7 CYP4F2 CYP4F3 CYP51A1 CYRIA CYTH1 DAB1 DAPK1 DBNDD1 DCP1B DCP2 DCSTAMP DCT DCUN1D3 DDB2 DDHD1 DDIT4 DENND2D DERL3 DGKE DHRS2 DHRS3 DHRS7 DIO2 DKK1 DKK2 DLGAP2 DLL1 DMAP1 DMTN DNAH14 DNAH5 DNAJB2 DNM3 DPH6 DPYSL2 DRD2 DSE DTWD1 DYNLT1 DYRK3 E2F7 EDA2R EDDM3A EDN2 EEF2KMT EFNA5 EHF EID1 ELAVL2 EMC2 ENC1 ENPP7 EPAS1 EPHA2 EPHA3 EPHA4 EPHA5 EPHB2 EPSTI1 ERCC4 ETNPPL ETV3 EVC EVX2 EXOC2 EYA2 F2R FABP5 FADS2 FAH FAM13C FAM20A FAM20B FAM3A FAM91A1 FASTKD3 FAT2 FAT3 FBLN1 FBXO22 FCAMR FCHO2 FDXR FGF2 FGFR2 FHL2 FIGN FITM2 FNDC1 FOSL2 FOXB1 FOXF1 FOXL1 FOXN3 FOXP1 FRMD6 FRS3 FRY FRYL FSIP1 FST FTHL17 FZD1 FZD8 GADD45A GALC GALNT17 GALNT5 GARIN2 GARIN4 GASK1B GCNT2 GCNT3 GDNF GLI3 GMNN GMPR GNAI1 GNAI3 GNPDA1 GNRH1 GOLGB1 GOLIM4 GPC3 GPC6 GPR12 GPR26 GPR87 GRHL3 GRIA1 GRID2 GRIK2 GSG1 GSTZ1 GUCA1C HAAO HACD2 HAO2 HCRTR2 HDAC9 HES2 HGF HHAT HNRNPLL HNRNPUL1 HP1BP3 HPSE2 HROB HS6ST2 HSBP1 HSPA4 HSPA4L HSPB3 HTRA1 ICA1 ICOS ID2 ID3 IER5 IFNG IFT74 IGFBP5 IGFBP7 IGFL2 IL19 IL1B IL21R IL7 IL9R INCENP INIP INPP5B INSIG2 INTS6L IP6K2 IRAG2 IRF2BP2 IRX1 ITFG1 ITGA6 ITM2A ITPRID1 JAG1 JCAD JPH1 KALRN KBTBD12 KCNC2 KCNH5 KCNH8 KCNJ8 KCNK1 KCNK18 KCNK9 KCNMA1 KCNN3 KCNN4 KCNQ3 KCTD16 KDM4A KDM5C KHDRBS3 KIAA0040 KIF2A KITLG KLF3 KLF5 KPNA1 KRT17 KRT80 KRTAP19-1 KYNU LALBA LAMA1 LAMA2 LAMP1 LAPTM5 LBX1 LCA5 LCOR LIFR LINGO2 LIPG LOXHD1 LRATD1 LRATD2 LRCH1 LRIG3 LRP12 LRRC18 LRRC7 LRRIQ3 LTBP1 LUC7L2 LZTS1 MAD1L1 MAMDC2 MANBA MAP2K6 MAP3K1 MAP3K12 MAP4K4 MAP6D1 MAPK10 MAPK4 MAPK9 MBL2 MBTPS1 MDM2 MDM4 ME3 MECOM METAP1 MEX3B MGAT3 MGAT5 MICA MICAL2 MLKL MMP2 MOB3B MOB3C MOCS2 MPP7 MPPED2 MRGPRE MRPL27 MRPS23 MRPS28 MSGN1 MTA2 MTAP MTERF1 MTHFD1L MTNR1B MUC19 MYC MYH13 MYO3B NAB2 NANOS1 NAPG NBN NCOA1 NDST4 NDUFB9 NDUFS6 NECTIN1 NEFL NEGR1 NEUROD6 NF2 NGF NHLRC1 NHS NID1 NIPAL3 NLGN1 NNMT NOD1 NOM1 NOS1AP NOTCH1 NPFFR2 NPL NPR3 NR3C1 NRP1 NRP2 NSF NT5DC4 NTN1 NTPCR NTRK2 NTSR2 NUAK1 NUAK2 NUCKS1 NXNL1 OC90 OCIAD1 OGFOD2 ORM1 OSBPL3 OSBPL9 OSR1 OTOP1 P2RY6 P3H2 PABIR1 PALMD PANK2 PAPOLA PARD3B PARD6B PAX5 PAX9 PCDH7 PCNA PCNX1 PCNX2 PCP4 PCSK2 PCSK9 PDGFC PDLIM3 PDP1 PER2 PEX5L PGRMC2 PHF14 PHYHIPL PIK3R3 PIP5K1B PISD PIWIL4 PJA2 PLAAT1 PLAAT4 PLAC8 PLB1 PLD5 PLEK PLK2 PLK3 PLPP1 PLPP4 PLXNA2 PLXNB1 PNLIPRP2 POLH POLR1F PON3 POPDC2 POSTN PPFIBP1 PPM1D PPP1R2C PPP1R3C PPP4R3A PRB4 PRDM1 PRIM2 PRKCE PRPF40A PRSS12 PSAT1 PSD3 PSEN2 PSG1 PSG11 PSG5 PSG8 PSMB1 PSMD3 PSTPIP2 PTGFRN PTP4A1 PTPN11 PTPN14 PTPRM PTPRU PXDC1 PYHIN1 QKI RAB22A RAB3A RAB3GAP2 RAD51C RANBP3L RAP2B RAPGEF2 RASL11B RBM12B RBM43 RBMS1 RCC2 REEP4 REV3L RFX7 RGMA RGS16 RGS6 RHEB RHOC RNASE7 RNF133 RNF152 RNF182 RNF185 RORA RPS17 RPS19 RPS27L RPS4X RRAD RRM2B RTL5 RTN4 RUNX1 RUNX3 RYBP RYR3 S100A10 S100A2 SACK1C SCAF11 SCAMP1 SCGB1A1 SCN2A SDC4 SDCCAG8 SEC16B SELENOH SELENON SEMA3A SEMA3C SEMA3E SEMA6A SERTAD2 SFMBT2 SFSWAP SGIP1 SGPP1 SH2D4B SKA3 SLC10A2 SLC10A7 SLC12A7 SLC15A1 SLC2A1 SLC2A12 SLC2A13 SLC30A1 SLC38A6 SLC39A14 SLC44A3 SLC6A11 SLFNL1 SMAD5 SMARCA1 SNTB1 SNX16 SNX19 SNX5 SNX7 SOD3 SOFU1 SORCS3 SOWAHB SOX1 SPACA7 SPANXN2 SPATA18 SPMIP3 SPMIP9 SPR SPTAN1 SPTSSA SRGAP1 SRP14 SRSF3 SRSF5 SSR1 ST3GAL5 ST6GAL2 ST6GALNAC5 STARD4 STEAP3 SUMO4 SUSD6 SYT16 SYT8 TAB2 TAC3 TANC2 TASOR TBK1 TBPL2 TBX18 TBX2 TCERG1L TCF12 TCHH TCP11L1 TEAD1 TEPSIN TES TET2 TEX13A TGFA TGFBI TGS1 THBS2 THNSL1 THOC3 THRB THSD4 THSD7B TIGAR TIMM21 TLE1 TLK1 TLL1 TLR3 TM7SF3 TMED5 TMEFF2 TMEM132C TMEM182 TMEM45B TMEM64 TMPRSS11F TNFRSF10B TNFSF10 TNR TOB1 TP53INP1 TPK1 TPO TPRG1 TPTE TRAM2 TRIAP1 TRIM22 TRIM29 TRIM36 TRIM42 TRIM55 TRIM66 TRIP10 TRPV4 TSN TSPAN11 TSPAN12 TSPAN14 TSPEAR TTC12 TTC39C TUBB6 UBE2E3 UBE2G2 UGT2B7 UNC5D UPP2 USP15 VPS41 VWC2 VWCE WDR43 WNT7A WT1 WWC1 XPR1 XYLT1 YBX3 YTHDC2 ZBED5 ZC3H7A ZCCHC2 ZFAND5 ZFHX3 ZFP64 ZMAT3 ZMAT4 ZMIZ2 ZNF219 ZNF236 ZNF337 ZNF397 ZNF516 ZNF608 ZPLD1
